Paper: PMC8797234
Source: Rummagene, which extracts columns of genes from supplementary tables. Genes are given as human symbols even where the study used another organism, and not in the table's order.

Column: pone.0263137.s002.xlsx-Sheet1-Gene; pone.0263137.s003.xlsx-Sheet1-Gene
Caption: Jews and Arabs. Two missense variants were only present in Arabs (Table 2 and **S2 Table**)  List of rare PGx variants.(XLSX)  Click here for additional data file
Genes (7): CYP2C19, CYP2C9, CYP3A5, CYP4F2, DPYD, TPMT, VKORC1
